Gene lists read by software from the paper's tables and supplementary files (Rummagene). Names were converted to human gene symbols, whatever the organism studied; row order is not kept.

Genes (14): C1D CCR6 CD14 DEFA5 FCER1G NDUFS2 NFKB1 NOS1 RAC2 TLR10 TMCO6 TNFRSF18 VCAM1 XDH
Column: v1.xml-Table_2-Region_Gene

Paper: PMC3169167
